Paper: PMC12553476
Gene lists read by software from the paper's tables and supplementary files (Rummagene). Names were converted to human gene symbols, whatever the organism studied; row order is not kept.

Column: iovs-66-13-37_s001.pdf-1-Gene_name
Genes (47): IPO4, GNAO1, GRN, MTAP, TPPP3, PTPRE, PKP1, LSAMP, GYG1, RRAS2, HSBP1, EML2, CHMP1A, RBM17, PLP1, FAH, DSP, HSPB1, CTNNA1, DSC3, ALDH4A1, FAN1, FABP3, GFAP, S100A16, YOD1, S100A14, BLVRB, TXN, GNG12, ACTN2, UCHL3, SLC25A4, MYH6, PLCD3, JUP, AQP4, HSPB8, RAB10, ACBD5, SDR39U1, SIRPA, S100B, USP12, FBXO2, ANXA7, HEPACAM

Column: iovs-66-13-37_s001.pdf-2-MSH2
Genes (50): KRT16, SCAPER, GMPR2, DDI2, ELAC2, ATP11A, KRT23, CORO1B, ATP1A1, KRT14, NIBAN2, PBK, LY6D, FLNB, KRT19, PLEC, CCDC93, FXYD1, SOD2, PLCD1, DCXR, CTNNA2, PIK3C3, CLTB, MAOB, OSBPL9, ME1, MSH6, DNM2, ANXA2, PC, SVBP, PPP6R2, ZBTB18, HEATR3, GNB2, SDR9C7, TJP2, AHNAK, MYL2, CAPS, MYL3, SEPTIN2, RMDN1, S100A2, CLIP1, NDRG1, SERINC1, NCCRP1, RHOG

Column: iovs-66-13-37_s001.pdf-3-PCP4
Genes (50): RAB5B, ORM2, CTNNB1, GLIPR2, FLAD1, CFB, SALL1, ATP1A2, MYH14, DBT, ATP6V1D, PERP, PLS3, MYO5A, CST4, CTSV, AHSG, SPRR1B, ERI3, STX7, PRPH, UBE2J1, QDPR, PLCB3, SLC16A1, TLE5, CDK12, PLBD2, RBM42, POGK, LHPP, BLMH, ATP6AP2, FMN2, SYNM, PPIF, KRT6A, ITIH2, KIF2C, USP11, CD44, EPM2A, PPP1R9B, MYH4, SPTBN1, AKAP8L, CASP8, CD9, ANK2, RAP1B

Column: iovs-66-13-37_s001.pdf-4-TJP1
Genes (38): SFN, SMC1B, ALDH1L1, ESS2, PRPF40B, ACAA1, COIL, DMXL2, PSMF1, LTF, RAVER1, C3, ERMP1, RCC2, NDE1, NDRG2, ACADVL, TUBB4A, GFUS, DES, MARK3, SGSH, KRT85, FOXRED1, CAPN1, CRAT, MEMO1, C12orf57, CKM, STOM, WDR36, CEP97, GTSF1, CHMP4A, PTPRZ1, SPATS2L, KRT17, S100A10

Column: iovs-66-13-37_s001.pdf-5-Gene_name
Genes (44): RRAS2, DSP, SDR39U1, USP12, FAH, S100A16, RAB9A, SLC25A4, ALDH4A1, IGSF8, PTPRE, SPTB, S100B, PKP1, CTNNA1, LSAMP, EML2, HEPACAM, JUP, FBXO2, MTAP, TXN, GYG1, TPPP3, ACTN2, HSBP1, QPCT, MYH6, HSPB1, GFAP, IPO4, GNG12, YOD1, S100A14, KIRREL2, BLVRB, GRN, PLP1, HSPB8, DSC3, MT2A, FABP3, AQP4, FAN1

Column: iovs-66-13-37_s001.pdf-6-GNAO1
Genes (46): TRIM29, SIRPA, PLCD1, NCCRP1, KRT74, ATP9B, MAOB, MYL2, SERINC1, KRT83, KRT23, PC, COL11A1, DCXR, LY6G6C, CKMT2, PSAPL1, NAPRT, NIBAN2, SERPINB4, COL15A1, PLEC, TJP2, TGM5, DNAJB2, MAL2, PBLD, LY6D, SPRR2F, ANXA7, AHNAK, RHOG, ME1, SDR9C7, CLIP1, PPP6R2, S100A2, CTNNA2, LPCAT3, MYH7, ACBD5, CCDC93, BLOC1S1, KRT14, PLCD3, ANXA2

Column: iovs-66-13-37_s001.pdf-7-FXYD1
Genes (46): CTSV, CD9, LHPP, PLCB3, ANXA3, ATP6AP2, AK4, FLNB, SCAPER, COPS7A, KRT31, UBE2J1, BLMH, SERPINB13, KRT16, NDRG1, MYO5A, SYNM, PPIF, ETFDH, MYL3, SNTA1, SLC16A1, ANK2, POF1B, HEATR3, CTNNB1, COX7B, GLIPR2, MYH14, TMED5, SOD2, DTNA, HERC4, SMIM13, CAPS, CASP8, GMPR2, PERP, NEU2, ATP1A1, WDR75, RRAGC, ATP1A2, CLTB, SPRR1B

Column: iovs-66-13-37_s001.pdf-8-MYH4
Genes (38): EML5, PLBD2, FOXRED1, TJP1, ADGRL2, CD44, KRT17, ALDH1L1, NDRG2, NFXL1, KRT85, GFUS, DES, RPL22L1, CAPN1, PTPRZ1, VAMP7, PRPH, PLS3, UBAC1, KRT40, SGSH, KRT6A, STOM, ABI3BP, EPM2A, TMEM106B, FAM107B, CST4, ASPRV1, CHMP4A, MVB12B, S100A10, DMXL2, MEMO1, ACAA1, WDR36, CKM
